Paper: PMC3511444
Gene lists read by software from the paper's tables and supplementary files (Rummagene). Names were converted to human gene symbols, whatever the organism studied; row order is not kept.

Column: pone.0051003.s013.xls-Table_S12-Table_S12_Candidate_target_genes_of_miRNAs
Caption: candidate targets which were deregulated in tumorous spleens in the previous study were identified (**Table S12**)  Candidate target genes of miRNAs. (XLS)  Click here for additional data file
Genes (144): ACSL6 AEBP2 AHCYL2 ANKIB1 ANP32A ARID1A ARMC1 ARNT2 ASXL1 ATG7 ATP10A ATP8A1 BCL11B BTBD3 CAMSAP1 CAPRIN2 CBFA2T2 CBFB CCNK CELF2 CEP350 CMIP CNOT1 CNOT2 CPNE2 CTBP1 CTDSPL2 CUL4B DCUN1D3 DDHD1 DENND1B DIP2A DNAJA2 E2F7 EHMT1 EIF3A EZH2 FAM76B FAT3 FGF13 FMR1 FOS FOXN2 FXR1 G3BP2 GCLC GIT2 GNA13 GOLGA2 GOT2 GSK3B GSKIP IGF2BP3 INTS6L IPO5 IPO7 IRF2 KIF3B KMT2A KPNA2 KPNA6 LARP1 LARP4 LCOR LIN28A LSM14A MAP3K3 MAP3K4 MAPK6 MBNL1 MBNL3 MKLN1 MOSPD1 MPRIP MTF2 MYB MYBL1 MYCBP2 NAA25 NAB1 NEK6 NMT1 NPEPPS NSD2 NUCKS1 PBX1 PCGF5 PHF12 PHF6 PIP4K2B PITX1 PLPPR4 POLA1 PPM1B PPP2R2A PRELID3B PTP4A1 PTPRE RAB1A RALGAPB RANBP10 RAPGEF5 RBM25 RNF123 RNF139 RORA RSBN1L RUNX2 SHOC2 SIK3 SLC35A3 SLC35E1 SMARCA2 SMNDC1 SNN SOBP SOX10 SRSF2 STAU1 SUFU TBL1XR1 TBPL1 TCERG1 THRB TIPARP TLE3 TLK1 TMEM248 TNRC6B TOP1 TOX TSLIG3A UBE2H USP47 VEZF1 WEE1 WIPI2 YLPM1 YWHAB ZFHX4 ZMYND19 ZNF143 ZNF654 ZZZ3

Column: pone.0051003.s012.xls-Table_S11-Table_S11_Predicted_targets_of_nine_known_chicken_miRNAs
Caption: predicted by TargetScanHuman Custom (Version 5.3). In total, 1598 annotated mRNA transcripts were predicted (**Table S11**)  Predicted targets of nine known chicken miRNAs. (XLS)  Click here for additional data file
Genes (1215): AAK1 ABCA1 ABI1 ABL2 ACBD5 ACSL3 ACSL4 ACSL6 ACTA1 ACVR2A ACVR2B ADAM12 ADAMTS17 ADAMTS18 ADAMTS19 ADAMTS6 ADAMTSL3 ADARB2 ADCY9 ADGRB3 ADGRL2 ADM ADRB1 AEBP2 AFAP1 AFF4 AFG3L2 AFTPH AGAP1 AGFG1 AGO4 AHCYL2 AJAP1 AKAP7 ALDH1A2 ALDH1A3 AMMECR1 ANK2 ANKIB1 ANKRD11 ANKRD13C ANKRD17 ANKRD28 ANKRD50 ANKRD52 ANKS1A ANKS1B ANP32A ANTXR2 AP1AR AP1S3 APBA1 APCDD1 APLP2 ARF4 ARF6 ARHGAP20 ARHGAP21 ARHGAP24 ARHGEF3 ARHGEF7 ARID1A ARID2 ARID4A ARID4B ARK2N ARL5B ARMC1 ARNT2 ARPP19 ARPP21 ARRDC3 ARSJ ASCL2 ASH1L ASPHD2 ASPN ASXL1 ATAD2B ATG2B ATG7 ATMIN ATOSA ATP10A ATP11B ATP11C ATP1B1 ATP2A2 ATP2B1 ATP2B2 ATP2C1 ATP6V1C1 ATP8A1 ATP9B ATXN1 ATXN1L ATXN7 AXIN2 AZI2 B3GNT5 BACH1 BACH2 BAZ2B BBX BCL11A BCL11B BCL2 BCL2L11 BCL9 BCLAF1 BDNF BEGAIN BEND4 BHLHE22 BHLHE40 BHLHE41 BICD2 BICDL1 BICRAL BIRC6 BLCAP BMF BMP2 BMPR1B BNIP3L BPTF BRD1 BRSK2 BRWD1 BRWD3 BTAF1 BTBD3 BTBD7 BTG2 BZW1 C1GALT1 C1orf21 C2CD5 C6orf62 CACNA1C CACNB2 CACNB4 CAMK2G CAMSAP1 CAMTA1 CAP1 CAPRIN2 CAPZB CARMIL1 CASZ1 CBFA2T2 CBFA2T3 CBFB CBLB CBLN2 CBX4 CCDC6 CCDC85A CCDC92 CCN2 CCND1 CCND2 CCNJL CCNK CCNL2 CCSER2 CDC42BPA CDH11 CDH13 CDH2 CDH4 CDK13 CDK17 CDK2AP1 CDK8 CDKN1B CDKN1C CDON CDS1 CDV3 CDYL CEBPB CECR2 CELF1 CELF2 CEMIP2 CEP350 CHD1 CHD5 CHD7 CHD9 CHKA CHSY1 CILP CITED2 CLASP1 CLIC4 CLVS2 CMIP CNKSR2 CNOT1 CNOT2 CNOT6 CNOT6L CNR1 CNTN3 COL11A1 COL19A1 COL1A2 COL22A1 COL4A5 COL5A1 COPS2 COPS3 CPEB1 CPEB2 CPEB3 CPEB4 CPED1 CPNE2 CPT1A CREB1 CREBBP CREBRF CREBZF CRIM1 CSNK1G1 CTBP1 CTBP2 CTDSPL CTDSPL2 CTTNBP2NL CUL3 CUL4B CUL5 CXCL12 CXCL14 CYFIP2 CYLD CYP1B1 CYP26B1 CYRIB DAPK1 DCAF7 DCBLD2 DCLK1 DCUN1D3 DCUN1D4 DDAH1 DDHD1 DDX17 DDX3X DDX3Y DENND1B DICER1 DIDO1 DIP2A DIP2C DIPK2A DKK2 DLC1 DLG2 DLG5 DLGAP2 DMD DMRT3 DMXL2 DNAAF9 DNAJA2 DNAL1 DNMT3A DOCK7 DPYSL2 DTNA DUSP1 DUSP10 DUSP5 DYNC1I1 DYRK1A DYRK2 E2F5 E2F7 EBF1 EBF3 EDRF1 EFNB2 EGR1 EHD3 EHMT1 EIF3A EIF3J EIF4G2 ELAPOR2 ELAVL2 ELAVL4 ELFN2 ELK4 ELOVL5 EMC8 EML1 EML4 EMP1 EMSY EMX2 EN2 ENAH EPAS1 EPB41L3 EPC2 EPHA7 EPS15 ERBB4 ERC2 ERG ERO1B ERP44 ESR1 ETS1 ETS2 ETV6 EVI5 EZH2 FAM110B FAM135A FAM13B FAM171A1 FAM177A1 FAM193A FAM20C FAM222A FAM53A FAM76B FAM91A1 FAR1 FAT3 FBN1 FBN2 FBXL17 FBXO11 FBXO28 FBXO33 FBXW11 FBXW7 FGD4 FGF13 FGF14 FGF7 FGF9 FHDC1 FHIP1A FIGN FLRT2 FLRT3 FMR1 FN1 FNBP1L FNDC3A FNDC3B FOS FOXK1 FOXK2 FOXN2 FOXN3 FOXO3 FOXP1 FOXP2 FRMD4B FRS2 FRY FUBP1 FXR1 FZD4 G3BP2 GABPA GABRA1 GABRB2 GAD2 GALNT1 GALNT10 GALNT18 GALNT7 GAPVD1 GATA6 GCLC GDNF GFPT1 GFPT2 GGA3 GID4 GIT2 GJA1 GLCCI1 GNA13 GNAL GNAO1 GOLGA2 GOLGA4 GOT2 GPM6A GPM6B GPR137C GPR52 GPR85 GPSM1 GRAMD4 GRB10 GREM2 GRHL2 GRHL3 GRIA2 GRIA4 GRIK2 GRM1 GRM5 GRM7 GSK3B GSKIP GXYLT1 H3-3A HAND2 HAPLN1 HDAC9 HECTD2 HECTD4 HECW2 HEG1 HEPHL1 HEY2 HGF HIC2 HIPK1 HIPK2 HIVEP2 HLF HMBOX1 HMCN1 HMGA2 HNRNPAB HNRNPU HOMER1 HOXA1 HOXA11 HOXA5 HOXA9 HRK HS2ST1 HS6ST1 HS6ST2 HSP90B1 HSPA5 HSPA8 HTRA3 HYCC2 ID4 IGDCC3 IGF1 IGF1R IGF2BP3 INHBB INO80 INO80D INPP5A INTS6L IPO5 IPO7 IPO8 IPPK IQCJ-SCHIP1 IQSEC1 IRF2 IRS2 IRX5 ITCH ITGB8 ITPR1 ITPRID2 ITSN1 JADE2 JAG1 JARID2 JAZF1 JCAD JPH1 KANK1 KAT7 KAZN KBTBD8 KCNA1 KCNA4 KCNE4 KCNH1 KCNH7 KCNJ2 KCNK1 KCNMA1 KCNQ5 KDM3B KDM5A KDM6A KDR KHDRBS2 KIAA0232 KIAA1217 KIAA1549L KIAA2013 KIF1B KIF3B KIT KLF3 KLF6 KLHL29 KMT2A KMT2C KPNA2 KPNA3 KPNA4 KPNA6 KPNB1 KRAS KSR1 LARP1 LARP4 LARP4B LCLAT1 LCOR LCORL LDLRAD4 LEF1 LEMD3 LGALSL LHFPL3 LIFR LIN28A LIN28B LINGO1 LMO1 LMO3 LNPK LNX2 LOX LRBA LRCH1 LRCH2 LRP12 LRP1B LRP2 LRP4 LRRC1 LRRC4C LRRC8D LRRN1 LSM14A MAB21L1 MAB21L2 MADD MAEA MAFB MAFK MAGI2 MAGI3 MAMDC2 MAML3 MAN2A1 MAP1A MAP1B MAP2 MAP3K1 MAP3K13 MAP3K2 MAP3K3 MAP3K4 MAP4K4 MAP7 MAPK10 MAPK6 MARCKS MARK1 MARK3 MATR3 MB21D2 MBNL1 MBNL3 MBOAT2 MBTD1 MCC MCTS1 MED13L MED14 MED26 MEF2A MEF2C MEIS1 MEIS2 MET METAP2 MEX3B MFSD6 MGA MGAT4A MIA3 MICAL3 MIER3 MINAR1 MITF MKLN1 MMP16 MOB1B MOB4 MON2 MOSMO MOSPD1 MPRIP MRTFB MTCL1 MTDH MTF2 MTMR10 MTMR2 MTSS1 MTURN MVB12B MXD4 MYB MYBL1 MYCBP2 MYCN MYLIP MYLK MYO1E NAA15 NAA25 NAA50 NAB1 NABP1 NACC2 NAP1L1 NBEA NCOA2 NDFIP1 NDST3 NEK6 NEO1 NETO1 NETO2 NEXMIF NFASC NFIA NFIB NFYB NHS NHSL1 NID2 NIPBL NKAIN2 NLGN1 NLGN4X NLGN4Y NLK NMT1 NMT2 NNT NOG NOL4 NOL4L NOVA1 NPEPPS NPTN NR2F2 NR3C1 NR4A3 NR6A1 NRG1 NRG2 NRIP1 NRP1 NRXN1 NSD2 NTF3 NUCKS1 NUFIP2 NWD2 OBI1 OLFM3 ONECUT2 OSBPL11 OSBPL2 OSBPL6 OSTM1 OTUD4 PAFAH1B1 PAIP2 PAK2 PAK5 PALM2AKAP2 PALS1 PAM PAN3 PANK4 PAPPA PARD3B PBRM1 PBX1 PBX3 PCDH10 PCDH18 PCDH7 PCDH9 PCDHA1 PCDHA10 PCDHA11 PCDHA12 PCDHA13 PCDHA2 PCDHA3 PCDHA4 PCDHA5 PCDHA6 PCDHA7 PCDHA8 PCDHA9 PCDHAC1 PCDHAC2 PCGF5 PCMTD1 PCNX1 PCSK1 PCSK2 PDAP1 PDCD10 PDE4D PDE5A PDE7A PDGFA PDGFRA PDPK1 PDS5B PEDS1 PGRMC2 PHACTR2 PHACTR4 PHAF1 PHF12 PHF14 PHF2 PHF20L1 PHF21A PHF21B PHF3 PHF6 PHIP PHLDA1 PHOX2B PHRF1 PI4K2B PICALM PIEZO2 PIK3R1 PIK3R3 PIP4K2B PIP5K1B PITPNB PITPNC1 PITPNM2 PITX1 PITX2 PKIA PLAG1 PLCB1 PLCL2 PLEKHA3 PLK4 PLOD2 PLPP3 PLPPR1 PLPPR4 PLPPR5 PLXDC1 PLXNA2 PMEPA1 PNISR PNRC2 POGZ POLA1 POM121 POM121C POU2F1 PPFIA1 PPIG PPM1B PPM1H PPP1CB PPP1R13B PPP2R2A PPP2R2C PPP2R5A PPP2R5E PPP3CB PPP3R1 PPP4R1 PPP6R3 PRDM1 PRDM16 PRELID3B PRICKLE2 PRKAG2 PRKCE PRKG1 PROSER1 PROX1 PRRC2C PRTG PTBP2 PTBP3 PTCH1 PTEN PTGR3 PTP4A1 PTPN2 PTPN9 PTPRA PTPRD PTPRE PTPRN2 PTPRR PTPRZ1 PUM1 PUM2 PURA PURB PURG QKI QSER1 RAB11A RAB11FIP4 RAB1A RAB22A RAB3GAP2 RAB5C RAB9A RAD21 RALA RALGAPA1 RALGAPB RAN RANBP10 RANBP9 RAP1B RAP2B RAP2C RAPGEF2 RAPGEF5 RASGEF1A RASSF3 RASSF8 RBM24 RBM25 RBM26 RBM47 RBMS1 RBMS3 RCOR1 RELCH REV3L RFFL RFX7 RGL1 RGMA RGS17 RHEB RICTOR RILPL1 RIMBP2 RIMKLB RIMS1 RLF RLIM RNF123 RNF139 RNF145 RNF38 RNF44 RNF6 ROBO1 ROBO2 ROCK2 RORA RORB RPS6KA3 RPS6KA6 RREB1 RSBN1L RSPO2 RTF1 RTN1 RUFY3 RUNX1 RUNX1T1 RUNX2 RYR3 SACM1L SACS SALL1 SAMD12 SART3 SASH1 SATB1 SBF2 SBNO1 SCD SCD5 SCHIP1 SCML4 SCN1A SEC24C SEL1L SELENOT SEMA6D SERBP1 SERTAD2 SESN3 SET SETD1B SFMBT1 SFMBT2 SH2B3 SH3KBP1 SH3RF1 SHANK2 SHC4 SHOC2 SHOX SIK2 SIK3 SIN3B SIPA1L2 SIRAL1 SIX4 SLAIN2 SLC10A7 SLC12A2 SLC12A5 SLC20A2 SLC23A2 SLC24A4 SLC25A16 SLC25A25 SLC2A13 SLC30A7 SLC35A3 SLC35E1 SLC35F1 SLC35F3 SLC38A1 SLC38A2 SLC4A4 SLC5A3 SLC5A7 SLC6A6 SLC71A1 SLITRK1 SLITRK5 SMAD1 SMARCA2 SMARCA5 SMCO4 SMG1 SMNDC1 SMOC1 SMOC2 SNAP91 SNN SOBP SOCS1 SORBS1 SORCS3 SOS1 SOWAHC SOX10 SOX11 SOX5 SOX6 SP3 SP8 SPAG9 SPATA2 SPIRE1 SPOCK1 SPPL3 SPRED1 SPRY4 SPTY2D1 SRGAP1 SRPK2 SRSF10 SRSF2 SRSF5 SS18L1 SSBP2 SSX2IP ST6GAL2 ST8SIA3 ST8SIA4 STAU1 STIM2 STK26 STK38L STK39 STK4 STRADB STRBP STRN STRN3 STX16 STYX SUFU SULF1 SULT4A1 SYNJ1 SYT10 SYT11 SYT14 TAB2 TACC2 TADA2B TAFA2 TANC1 TAOK1 TARDBP TASOR TBC1D14 TBC1D15 TBC1D2B TBC1D4 TBC1D9 TBL1XR1 TBPL1 TBR1 TCERG1 TCF12 TCF7L2 TENT2 TENT4B TENT5A TES TESK2 TET1 TET2 TFAP2A TFAP2C TFAP2E TFB1M TGFBR3 TGFBRAP1 TGIF1 TGIF2 THBS1 THBS2 THRB THSD7A TIMP3 TIPARP TJP1 TLE3 TLE4 TLK1 TLL1 TLNRD1 TM9SF3 TM9SF4 TMCC1 TMEM132D TMEM161B TMEM242 TMEM248 TMEM260 TMEM47 TMEM64 TMEM9B TNFRSF11B TNKS2 TNPO1 TNRC6A TNRC6B TNRC6C TOB1 TOP1 TOX TP53BP2 TP53INP1 TP53INP2 TPPP TRAF3 TRAF7 TRAK1 TRAPPC10 TRAPPC8 TRIB2 TRIM2 TRIM24 TRIM71 TRPC3 TRPM3 TRPM7 TRPS1 TSC22D2 TSHZ3 TSLIG3A TSPAN12 TTC28 TTN UBE2D1 UBE2E2 UBE2F UBE2H UBE2K UBE2QL1 UBE2W UBE3A UBE4B UBN2 UBP1 UBR2 UBR3 ULK1 ULK2 UPF1 USP12 USP15 USP24 USP3 USP32 USP42 USP47 USP6 USP6NL USP9X USP9Y UTY UXS1 VAPB VCL VEGFA VEGFD VEZF1 VGLL4 VTI1A WAPL WDFY3 WDR20 WDR37 WEE1 WIPI2 WNK1 WSB1 WWC1 XRN1 XYLT1 YAP1 YLPM1 YTHDC1 YWHAB YWHAG YY1 ZBED4 ZBTB18 ZBTB33 ZBTB34 ZBTB38 ZC3H12B ZC3H12C ZCCHC14 ZCCHC2 ZCCHC24 ZDHHC3 ZDHHC6 ZEB1 ZEB2 ZFAND3 ZFAND5 ZFAND6 ZFC3H1 ZFHX3 ZFHX4 ZFP36L1 ZFP36L2 ZFPM2 ZFX ZIC1 ZIC3 ZMYM2 ZMYND11 ZMYND19 ZMYND8 ZNF143 ZNF207 ZNF217 ZNF292 ZNF385B ZNF462 ZNF469 ZNF507 ZNF516 ZNF608 ZNF618 ZNF644 ZNF652 ZNF654 ZNF700 ZNF703 ZNF706 ZNF800 ZNRF3 ZSWIM5 ZSWIM6 ZZZ3
